Paper: PMC6613216
Gene lists read by software from the paper's tables and supplementary files (Rummagene). Names were converted to human gene symbols, whatever the organism studied; row order is not kept.

Column: v1.xml-Table_2-Unnamed_0
Genes (5): IL2 IL10 IL6 IL13 IL4
